Paper: PMC6971189
Gene lists read by software from the paper's tables and supplementary files (Rummagene). Names were converted to human gene symbols, whatever the organism studied; row order is not kept.

Column: fonc-09-01536.nxml--Gene_type
Caption: cell cycle genes, and proliferation genes (AKT1, ATM, CCND1, CDK4, CDKN1A, CDK2b, and MIF) (**Table 1**)  Fold changes in expression for cancer-related genes between glucose-starved MCF7 cells vs. MCF7 cells exposed to 0, 10, or 20 mM lactate for 6 or 48 hPROTO-ONCOGENESNRASPIK3CAMYCCELL CYCLE/PROLIFERATION GENESATMCCND1CDK4CDK1ACDK2bAKT1MIFTUMOR SUPPRESSOR GENESBRCA1BRCA2TRANSCRIPTION FACTORSHIF1AE2F1
Genes (12): ATM, CDK4, BRCA2, E2F1, CCND1, NRAS, PIK3CA, MYC, BRCA1, MIF, HIF1A, AKT1
